Paper: PMC9616830 (part 9 of 10)
Source: Rummagene, which extracts columns of genes from supplementary tables. Genes are given as human symbols even where the study used another organism, and not in the table's order.

Column: 42003_2022_4093_MOESM3_ESM.csv--TabulaSapiens_double-positive_alpha-beta_thymocyte
Caption: efforts, we performed DE analysis on the eight public scRNA-seq datasets presented in Table **1**  Supplementary Data 1
Genes (107): ACOT2 ADGRL1 AGBL2 AK5 ANO8 ATP10A AXIN2 BLOC1S3 BPIFA1 C10orf143 C10orf95 C14orf93 C17orf107 C8orf58 CASS4 CASTOR1 CCDC157 CCL21 CDON CFAP144 CFAP210 CHST6 CIBAR2 CMTM2 CXCR1 DNAH9 EBLN2 EPHB2 FAM241B FCGR3B FCHO1 FGF13 FOXO4 GBGT1 GCNA GHRL GLB1L GLT1D1 GPR27 H1-5 H2BC18 HCAR2 HCAR3 HOXA5 ICOSLG IGIP IL18RAP INPP5E KCNA3 LASP1NB LIN7B LSMEM1 LYPD2 MGAM MGAM2 MORN3 MRLN MUC4 NOG NOTCH2NLC NTNG2 OSM P2RY11 PEAK3 PELI3 PFKFB4 PLCH2 PLEKHG4 PLK4 PLPPR4 PRDM10 RAD21L1 RBP4 RDH5 RGL4 RUBCNL SEC14L2 SEC31B SHISA2 SLAIN1 SLC25A30 SLC30A2 SLC30A4 SPATA1 SPNS3 SRR ST8SIA1 SUV39H2 TESMIN THBS3 TIGAR TMEM190 TMIGD2 TNFRSF19 TRIM73 USP49 XKR6 ZBTB3 ZC4H2 ZDHHC19 ZNF200 ZNF283 ZNF287 ZNF528 ZNF558 ZNF563 ZSCAN5A

Column: 42003_2022_4093_MOESM3_ESM.csv--TabulaSapiens_duct_epithelial_cell
Caption: efforts, we performed DE analysis on the eight public scRNA-seq datasets presented in Table **1**  Supplementary Data 1
Genes (15): AZGP1 CCL28 DEFB1 EHF HTN3 KRT19 KRT7 LCN2 MUC7 PIGR SCGB3A1 SLPI STATH WFDC2 ZG16B

Column: 42003_2022_4093_MOESM3_ESM.csv--TabulaSapiens_duodenum_glandular_cell
Caption: efforts, we performed DE analysis on the eight public scRNA-seq datasets presented in Table **1**  Supplementary Data 1
Genes (15): AGR2 BACE2 CYSTM1 EPCAM GOLM1 GP2 KCNE2 LYZ MT-CYB MUC1 MUC6 PDIA2 PGC PIGR TFF2

Column: 42003_2022_4093_MOESM3_ESM.csv--TabulaSapiens_effector_CD4-positive_alpha-beta_T_cell
Caption: efforts, we performed DE analysis on the eight public scRNA-seq datasets presented in Table **1**  Supplementary Data 1
Genes (15): BTG1 CD3D CD3E CD69 CXCR4 DNAJB1 EEF1B2 ETS1 IL7R JUNB JUND SARAF TNFAIP3 TSC22D3 ZFP36L2

Column: 42003_2022_4093_MOESM3_ESM.csv--TabulaSapiens_effector_CD8-positive_alpha-beta_T_cell
Caption: efforts, we performed DE analysis on the eight public scRNA-seq datasets presented in Table **1**  Supplementary Data 1
Genes (15): BTG1 CCL4 CCL5 CD3D CD3E CD69 CXCR4 DUSP2 GZMK HCST IL32 IL7R TNFAIP3 TSC22D3 ZFP36L2

Column: 42003_2022_4093_MOESM3_ESM.csv--TabulaSapiens_endothelial_cell
Caption: efforts, we performed DE analysis on the eight public scRNA-seq datasets presented in Table **1**  Supplementary Data 1
Genes (15): A2M CAV1 CD59 EPAS1 GNG11 IFI27 IFITM3 IGFBP7 PECAM1 PLVAP SPARCL1 TCF4 TIMP3 TM4SF1 VWF

Column: 42003_2022_4093_MOESM3_ESM.csv--TabulaSapiens_endothelial_cell_of_artery
Caption: efforts, we performed DE analysis on the eight public scRNA-seq datasets presented in Table **1**  Supplementary Data 1
Genes (15): A2M ADAMTS1 CAV1 CLDN5 EPAS1 IFI27 IFITM3 IGFBP3 NHERF2 PECAM1 RAMP2 SPARCL1 TIMP3 TM4SF1 VWF

Column: 42003_2022_4093_MOESM3_ESM.csv--TabulaSapiens_endothelial_cell_of_hepatic_sinusoid
Caption: efforts, we performed DE analysis on the eight public scRNA-seq datasets presented in Table **1**  Supplementary Data 1
Genes (15): A2M ALB CRHBP DNASE1L3 ENG F8 FCN3 FGB FLT1 HES1 INSR LDB2 PLPP3 PTPRB SAA1

Column: 42003_2022_4093_MOESM3_ESM.csv--TabulaSapiens_endothelial_cell_of_lymphatic_vessel
Caption: efforts, we performed DE analysis on the eight public scRNA-seq datasets presented in Table **1**  Supplementary Data 1
Genes (15): AKAP12 CAVIN2 CCL21 CD9 CLDN5 GNG11 IFITM3 IGFBP7 MMRN1 PPFIBP1 TFF3 TFPI TIMP3 TM4SF1 VIM

Column: 42003_2022_4093_MOESM3_ESM.csv--TabulaSapiens_endothelial_cell_of_vascular_tree
Caption: efforts, we performed DE analysis on the eight public scRNA-seq datasets presented in Table **1**  Supplementary Data 1
Genes (15): ACKR1 ADAMTS1 ADAMTS4 ADAMTS9 AQP1 CCL2 EMP1 HSPA1A IFI27 IL6 PLVAP SELE SPARCL1 TM4SF1 VWF

Column: 42003_2022_4093_MOESM3_ESM.csv--TabulaSapiens_enterocyte
Caption: efforts, we performed DE analysis on the eight public scRNA-seq datasets presented in Table **1**  Supplementary Data 1
Genes (13): ELF3 EPCAM FABP1 KRT19 KRT8 LGALS4 MT-CO1 MT-CO2 MT-CO3 MT-CYB MT1G PHGR1 PIGR

Column: 42003_2022_4093_MOESM3_ESM.csv--TabulaSapiens_enterocyte_of_epithelium_of_large_intestine
Caption: efforts, we performed DE analysis on the eight public scRNA-seq datasets presented in Table **1**  Supplementary Data 1
Genes (13): CKB CLDN3 CLDN4 COXFA4L3 ELF3 KRT8 LGALS4 MT-CO3 MT-ND1 MT-ND2 MT-ND5 PHGR1 PIGR

Column: 42003_2022_4093_MOESM3_ESM.csv--TabulaSapiens_enterocyte_of_epithelium_of_small_intestine
Caption: efforts, we performed DE analysis on the eight public scRNA-seq datasets presented in Table **1**  Supplementary Data 1
Genes (13): CLDN3 CYP3A5 FABP1 KRT8 LGALS4 MT-CO3 MT-ND1 MT-ND3 OLFM4 PHGR1 PIGR RBP2 REG1A

Column: 42003_2022_4093_MOESM3_ESM.csv--TabulaSapiens_epithelial_cell
Caption: efforts, we performed DE analysis on the eight public scRNA-seq datasets presented in Table **1**  Supplementary Data 1
Genes (15): AKR1B1 CD24 CD9 CLU CYP4F8 FDX1 GSTM3 GSTP1 MT1E NUPR1 PDK4 PGC PIP SEMG1 SEMG2

Column: 42003_2022_4093_MOESM3_ESM.csv--TabulaSapiens_epithelial_cell_of_lacrimal_sac
Caption: efforts, we performed DE analysis on the eight public scRNA-seq datasets presented in Table **1**  Supplementary Data 1
Genes (21): ALDH3A1 APOBEC3A CLU CSRP2 DSP F3 FABP5 FGFBP1 KRT12 KRT13 KRT14 KRT5 LCN1 LTF OPRPN PHLDA2 PRH1 RND3 S100A2 SFN SMR3A

Column: 42003_2022_4093_MOESM3_ESM.csv--TabulaSapiens_epithelial_cell_of_uterus
Caption: efforts, we performed DE analysis on the eight public scRNA-seq datasets presented in Table **1**  Supplementary Data 1
Genes (12): CD24 CLDN3 CLDN4 ELF3 EPCAM IFI27 KRT18 KRT19 SAT1 SCGB2A1 SOX4 WFDC2

Column: 42003_2022_4093_MOESM3_ESM.csv--TabulaSapiens_erythrocyte
Caption: efforts, we performed DE analysis on the eight public scRNA-seq datasets presented in Table **1**  Supplementary Data 1
Genes (15): AHSP ALAS2 BNIP3L CA1 FKBP8 GLRX5 GYPC HBA1 HBA2 HBB HBD SLC25A37 SLC25A39 SNCA UBB

Column: 42003_2022_4093_MOESM3_ESM.csv--TabulaSapiens_erythroid_lineage_cell
Caption: efforts, we performed DE analysis on the eight public scRNA-seq datasets presented in Table **1**  Supplementary Data 1
Genes (15): AHSP ALAS2 CA1 FBXO7 GMPR HBA1 HBA2 HBB HBD LCN1 MIMS2 SLC25A37 SLC25A39 SNCA TRIM58

Column: 42003_2022_4093_MOESM3_ESM.csv--TabulaSapiens_erythroid_progenitor_cell
Caption: efforts, we performed DE analysis on the eight public scRNA-seq datasets presented in Table **1**  Supplementary Data 1
Genes (14): AHSP BLVRB CA1 CA2 GSTM3 H4C3 HBA1 HBA2 HBB HBD KLF1 PRDX2 STMN1 UROD

Column: 42003_2022_4093_MOESM3_ESM.csv--TabulaSapiens_eye_photoreceptor_cell
Caption: efforts, we performed DE analysis on the eight public scRNA-seq datasets presented in Table **1**  Supplementary Data 1
Genes (48): AIPL1 ALDOC ARL3 ARL4D CADM2 CKB CNGA1 CNGB1 CPLX4 CRX DDC DMD ELOVL4 ENO2 EPB41L2 GNAT1 GNB1 GNGT1 GUCA1A GUCA1B HMGN1 IMPG2 KCNB1 KCNV2 LAPTM4B MAP2 NR2E3 NRL NTM PDC PDE6A PDE6G PLEKHB1 PRCD PRPH2 RCVRN RDH12 RHO RIMS2 ROM1 RP1 RTBDN SAG SYT1 TUBB4B TULP1 UNC119 VAMP2

Column: 42003_2022_4093_MOESM3_ESM.csv--TabulaSapiens_fast_muscle_cell
Caption: efforts, we performed DE analysis on the eight public scRNA-seq datasets presented in Table **1**  Supplementary Data 1
Genes (24): ACTA1 ACTN2 BIN1 CKM CMYA5 COX6A2 COX7A1 CRYAB DES ENO3 FHL1 MYBPC1 MYL1 MYL11 MYOZ1 PDE4DIP SLC25A4 TCAP TNNC2 TNNI2 TNNT3 TPM1 TPM2 YBX3

Column: 42003_2022_4093_MOESM3_ESM.csv--TabulaSapiens_fat_cell
Caption: efforts, we performed DE analysis on the eight public scRNA-seq datasets presented in Table **1**  Supplementary Data 1
Genes (14): APMAP APOE CALML3 CLMP EFNB2 HACD2 HMGCS1 LACRT LCN1 PALMD PITX1 PRXL2A SAA1 TMEM97

Column: 42003_2022_4093_MOESM3_ESM.csv--TabulaSapiens_fibroblast
Caption: efforts, we performed DE analysis on the eight public scRNA-seq datasets presented in Table **1**  Supplementary Data 1
Genes (15): ADH1B APOD C1R C1S CFD COL1A2 COL6A2 DCN FBLN1 GPX3 GSN IGFBP6 MGP PLA2G2A SERPINF1

Column: 42003_2022_4093_MOESM3_ESM.csv--TabulaSapiens_fibroblast_of_breast
Caption: efforts, we performed DE analysis on the eight public scRNA-seq datasets presented in Table **1**  Supplementary Data 1
Genes (14): APOD CLEC2B COL6A2 CTSL FTH1 GSTO1 MGP MT2A SERPINE1 SOD2 TFPI THBS2 TIMP1 TNFAIP6

Column: 42003_2022_4093_MOESM3_ESM.csv--TabulaSapiens_fibroblast_of_cardiac_tissue
Caption: efforts, we performed DE analysis on the eight public scRNA-seq datasets presented in Table **1**  Supplementary Data 1
Genes (15): ABCA8 C7 CFH CST3 CYBRD1 DCN GSN IGFBP7 LTBP4 LUM MGP PRELP SERPING1 SPARCL1 TIMP3

Column: 42003_2022_4093_MOESM3_ESM.csv--TabulaSapiens_goblet_cell
Caption: efforts, we performed DE analysis on the eight public scRNA-seq datasets presented in Table **1**  Supplementary Data 1
Genes (14): AGR2 ELF3 FCGBP KRT18 KRT19 KRT8 LCN2 LGALS4 MSMB MT-CO3 MUC5B PIGR SCGB3A1 TFF3

Column: 42003_2022_4093_MOESM3_ESM.csv--TabulaSapiens_granulocyte
Caption: efforts, we performed DE analysis on the eight public scRNA-seq datasets presented in Table **1**  Supplementary Data 1
Genes (14): AZU1 ELANE H4C3 HMGB2 HMGN2 LGALS1 LYZ MNDA MPO PRTN3 RNASE2 S100A8 S100A9 SRGN

Column: 42003_2022_4093_MOESM3_ESM.csv--TabulaSapiens_gut_endothelial_cell
Caption: efforts, we performed DE analysis on the eight public scRNA-seq datasets presented in Table **1**  Supplementary Data 1
Genes (15): ADIRF CAV1 CAVIN2 CLDN5 CRIP2 EGFL7 EPAS1 GNG11 HLA-E IFITM3 PECAM1 PLPP1 SPARCL1 TIMP3 TM4SF1

Column: 42003_2022_4093_MOESM3_ESM.csv--TabulaSapiens_hematopoietic_stem_cell
Caption: efforts, we performed DE analysis on the eight public scRNA-seq datasets presented in Table **1**  Supplementary Data 1
Genes (14): ARHGDIB CD74 CDK6 CRHBP GMFG HINT1 HNRNPA1 MACROH2A1 NPM1 NUCB2 SERPINB1 SOX4 SPINK2 STMN1

Column: 42003_2022_4093_MOESM3_ESM.csv--TabulaSapiens_hepatocyte
Caption: efforts, we performed DE analysis on the eight public scRNA-seq datasets presented in Table **1**  Supplementary Data 1
Genes (15): ALB APOA1 APOB APOC3 APOE FGA FGB FGG HP ORM1 SAA1 SAA2 SERPINA1 TF TTR

Column: 42003_2022_4093_MOESM3_ESM.csv--TabulaSapiens_immature_natural_killer_cell
Caption: efforts, we performed DE analysis on the eight public scRNA-seq datasets presented in Table **1**  Supplementary Data 1
Genes (14): DPP8 GNPAT H1-3 IPCEF1 KLF12 KLRB1 NBAS REPS1 SESN1 SRGAP3 TARS3 TRPM7 WDFY2 XCL2

Column: 42003_2022_4093_MOESM3_ESM.csv--TabulaSapiens_innate_lymphoid_cell
Caption: efforts, we performed DE analysis on the eight public scRNA-seq datasets presented in Table **1**  Supplementary Data 1
Genes (13): AREG BTG1 CD48 CD52 CD69 CXCR4 DUSP2 GPR183 H4C3 IL7R TSC22D3 TXNIP ZFP36L2

Column: 42003_2022_4093_MOESM3_ESM.csv--TabulaSapiens_intermediate_monocyte
Caption: efforts, we performed DE analysis on the eight public scRNA-seq datasets presented in Table **1**  Supplementary Data 1
Genes (15): AIF1 CD163 COTL1 CTSS CYBB FCER1G FTL LST1 LYZ MNDA MS4A6A S100A4 S100A8 S100A9 TYROBP

Column: 42003_2022_4093_MOESM3_ESM.csv--TabulaSapiens_intestinal_crypt_stem_cell
Caption: efforts, we performed DE analysis on the eight public scRNA-seq datasets presented in Table **1**  Supplementary Data 1
Genes (18): ADH1C AGR2 CDH17 CLDN3 CLDN4 ELF3 EPCAM KRT18 KRT8 LGALS4 MT-CO3 MT-CYB PHGR1 PIGR PPP1R1B SLC12A2 TSPAN8 UGT2B17

Column: 42003_2022_4093_MOESM3_ESM.csv--TabulaSapiens_intestinal_crypt_stem_cell_of_large_intestine
Caption: efforts, we performed DE analysis on the eight public scRNA-seq datasets presented in Table **1**  Supplementary Data 1
Genes (12): CLDN3 CLDN4 COXFA4L3 ELF3 HES1 HEXIM1 JUN KRT8 LGALS4 PHGR1 PLK2 SOX4

Column: 42003_2022_4093_MOESM3_ESM.csv--TabulaSapiens_intestinal_crypt_stem_cell_of_small_intestine
Caption: efforts, we performed DE analysis on the eight public scRNA-seq datasets presented in Table **1**  Supplementary Data 1
Genes (50): AGR2 AKR1C3 ALDOB ANPEP B3GNT5 C19orf33 CCL25 CDH17 CDX1 CES2 CHP2 CLDN15 CLDN3 CLDN4 CLDN7 DDC DSG2 EPCAM FABP1 FABP2 FAM3B GPX2 GSTA1 GSTM4 HDHD3 HMGCS2 HNF4A KLF5 KRT18 KRT8 LGALS4 MISP MYH14 MYO1A OLFM4 PHGR1 PIGR PRAP1 PTGR1 RAB11FIP1 RAMP1 RBP2 REG1A SI SLC39A5 SLC44A4 SMIM22 SPINK1 TSPAN8 VIL1

Column: 42003_2022_4093_MOESM3_ESM.csv--TabulaSapiens_intestinal_enteroendocrine_cell
Caption: efforts, we performed DE analysis on the eight public scRNA-seq datasets presented in Table **1**  Supplementary Data 1
Genes (15): CACNA1A CHGA CHGB CLDN4 CPE EPCAM KRT8 LGALS4 MS4A8 PCSK1N PHGR1 PYY SCG3 SCG5 SCGN

Column: 42003_2022_4093_MOESM3_ESM.csv--TabulaSapiens_intestinal_tuft_cell
Caption: efforts, we performed DE analysis on the eight public scRNA-seq datasets presented in Table **1**  Supplementary Data 1
Genes (12): AVIL ELF3 IRAG2 ITPR2 KRT18 KRT8 PLCG2 PSTPIP2 RGS13 SH2D6 TPM1 TRPM5

Column: 42003_2022_4093_MOESM3_ESM.csv--TabulaSapiens_intrahepatic_cholangiocyte
Caption: efforts, we performed DE analysis on the eight public scRNA-seq datasets presented in Table **1**  Supplementary Data 1
Genes (29): ABCC3 AGT ALB AMBP ANPEP ANXA4 C3 CD24 DEFB1 FGA FGB FGG FGL1 GATM GC ITIH3 KRT18 LRG1 ORM2 PLPP2 SAA1 SCP2 SERPINA1 SERPINA4 SPATS2L SPP1 STARD10 TM4SF4 VTN

Column: 42003_2022_4093_MOESM3_ESM.csv--TabulaSapiens_ionocyte
Caption: efforts, we performed DE analysis on the eight public scRNA-seq datasets presented in Table **1**  Supplementary Data 1
Genes (14): ATP1A1 ATP1B1 ATP6V1A ATP6V1C2 CD9 DSP ITPR2 ITPRID2 KRT7 MUC16 MYO6 RARRES2 TFCP2L1 TMPRSS11E

Column: 42003_2022_4093_MOESM3_ESM.csv--TabulaSapiens_keratinocyte
Caption: efforts, we performed DE analysis on the eight public scRNA-seq datasets presented in Table **1**  Supplementary Data 1
Genes (51): A2ML1 ANXA1 CALML3 CLTB CSTA CSTB CTNNBIP1 DSC2 DSG1 DSG3 DSP FABP5 FGFBP1 GBP6 GJB2 GJB6 HSPB1 IL1RN IVL JUP KLK11 KRT13 KRT14 KRT16 KRT4 KRT6A KRT6B KRT6C KRTDAP LY6D LYPD3 MAL PERP PITX1 PKP1 PKP3 RAB25 RHCG S100A14 S100A16 S100A2 SBSN SERPINB13 SFN SPINK5 SPRR1B SPRR2A SPRR3 TACSTD2 TMEM40 TRIM29

Column: 42003_2022_4093_MOESM3_ESM.csv--TabulaSapiens_keratocyte
Caption: efforts, we performed DE analysis on the eight public scRNA-seq datasets presented in Table **1**  Supplementary Data 1
Genes (15): ADH1B APOD C1R C1S CFD CST3 DCN FBLN1 GSN IGFBP5 IGFBP6 MGP PRELP SERPING1 TIMP3

Column: 42003_2022_4093_MOESM3_ESM.csv--TabulaSapiens_kidney_epithelial_cell
Caption: efforts, we performed DE analysis on the eight public scRNA-seq datasets presented in Table **1**  Supplementary Data 1
Genes (25): AK4 ALDH1A1 ALDOB ASS1 ATP5MC3 ATP5MK BDH2 BHMT2 BKGD CMBL COX7B CRYAB CRYL1 CYB5A CYSTM1 DAB2 ECHS1 FXYD2 GATM GLYAT LDHB PDZK1IP1 PEBP1 S100A1 SUCLG1

Column: 42003_2022_4093_MOESM3_ESM.csv--TabulaSapiens_Langerhans_cell
Caption: efforts, we performed DE analysis on the eight public scRNA-seq datasets presented in Table **1**  Supplementary Data 1
Genes (86): ACOT7 ALOX5AP ANXA5 AREG ARF6 ARL4C CCR7 CD109 CD207 CD74 CERS6 CIITA CLDND1 CMTM6 COXFA4L3 CST7 CXCL16 CXCL8 CYTIP DAPP1 DUSP5 EDEM1 ETS2 ETV3 GADD45A GALC GK GLA GLS GPAT3 GPR137B GPR157 GPR183 H2AZ1 HLA-DOB HLA-DPA1 HLA-DPB1 HLA-DQA1 HLA-DQB1 HLA-DQB2 HLA-DRA HLA-DRB1 IDO1 IGLON5 KYNU LAMP3 MALT1 MAP4K4 MFSD12 MMP1 MMP14 MMP9 MTSS1 N4BP1 NFKB1 NR4A3 NRP2 PGK1 PIK3R5 PKIB PKM PPFIBP1 PPIF RALA RAMP1 REL SAMSN1 SEC61B SLC16A10 SLC38A1 SLC7A11 SPI1 SQLE SYNGR2 TBC1D4 TMSB4X TNFRSF18 TNFRSF4 TOB1 TSPAN33 TVP23A TXN TXNRD1 UBE2F VEGFA VMO1

Column: 42003_2022_4093_MOESM3_ESM.csv--TabulaSapiens_large_intestine_goblet_cell
Caption: efforts, we performed DE analysis on the eight public scRNA-seq datasets presented in Table **1**  Supplementary Data 1
Genes (13): AGR2 CLDN3 CLDN4 ELF3 FCGBP KRT18 KRT8 LGALS4 MUC2 PHGR1 TFF3 TPM1 ZG16

Column: 42003_2022_4093_MOESM3_ESM.csv--TabulaSapiens_leukocyte
Caption: efforts, we performed DE analysis on the eight public scRNA-seq datasets presented in Table **1**  Supplementary Data 1
Genes (15): CSTA FABP5 KRT13 KRT14 KRT16 KRT5 KRT6A RGS1 S100A7 S100A8 S100A9 SFN SPRR2A SPRR2E SPRR3

Column: 42003_2022_4093_MOESM3_ESM.csv--TabulaSapiens_liver_dendritic_cell
Caption: efforts, we performed DE analysis on the eight public scRNA-seq datasets presented in Table **1**  Supplementary Data 1
Genes (21): ADAM28 ALB ATP1B3 DSE GPR183 HERPUD1 HLA-DMA HLA-DPA1 HLA-DPB1 HLA-DQA1 HLA-DQB1 HLA-DRA HLA-DRB1 HLA-DRB5 IFI30 INSIG1 NR4A3 PLSCR1 SAA2 SATB1 TUBA1A

Column: 42003_2022_4093_MOESM3_ESM.csv--TabulaSapiens_luminal_cell_of_prostate_epithelium
Caption: efforts, we performed DE analysis on the eight public scRNA-seq datasets presented in Table **1**  Supplementary Data 1
Genes (15): ACP3 AZGP1 CPE DHRS7 FOLH1 KLK2 KLK3 KLK4 MSMB NEFH NKX3-1 RDH11 SLC45A3 STEAP2 TMPRSS2

Column: 42003_2022_4093_MOESM3_ESM.csv--TabulaSapiens_luminal_epithelial_cell_of_mammary_gland
Caption: efforts, we performed DE analysis on the eight public scRNA-seq datasets presented in Table **1**  Supplementary Data 1
Genes (14): ANXA2 AZGP1 CD24 ELF3 FTH1 KRT18 KRT19 KRT7 KRT8 MGP S100A14 TACSTD2 TM4SF1 WFDC2

Column: 42003_2022_4093_MOESM3_ESM.csv--TabulaSapiens_lung_ciliated_cell
Caption: efforts, we performed DE analysis on the eight public scRNA-seq datasets presented in Table **1**  Supplementary Data 1
Genes (48): AGR3 CAPS CAPSL CCDC146 CCDC170 CCDC78 CEP126 CETN2 CFAP144 CFAP276 CFAP53 CFAP90 CIB1 CIBAR2 CIMAP1B CIMAP3 CIMIP1 CKB CLXN DNAAF1 DNAH12 DNAH5 DRC3 EFHC1 ERICH3 GSTP1 HMGN3 HOATZ IFT27 IFT57 IK LRRIQ1 MORN2 MS4A8 NEK5 PIERCE1 PRDX5 RP1 RSPH1 SLC44A4 SPAG17 SPMIP6 TEKT1 TMEM190 TPPP3 TSPAN1 TUBB4B ZMYND10

Column: 42003_2022_4093_MOESM3_ESM.csv--TabulaSapiens_lung_microvascular_endothelial_cell
Caption: efforts, we performed DE analysis on the eight public scRNA-seq datasets presented in Table **1**  Supplementary Data 1
Genes (15): ACKR1 ADIRF AQP1 CLDN5 CLU IFI27 IFITM3 IGFBP7 LIFR NPDC1 PECAM1 PLVAP SFTPC SPARCL1 VWF

Column: 42003_2022_4093_MOESM3_ESM.csv--TabulaSapiens_macrophage
Caption: efforts, we performed DE analysis on the eight public scRNA-seq datasets presented in Table **1**  Supplementary Data 1
Genes (15): APOE C1QA C1QB C1QC CD163 CD74 CTSB CTSD CTSS FCER1G FTL HLA-DRA LYZ MS4A7 TYROBP

Column: 42003_2022_4093_MOESM3_ESM.csv--TabulaSapiens_mast_cell
Caption: efforts, we performed DE analysis on the eight public scRNA-seq datasets presented in Table **1**  Supplementary Data 1
Genes (15): ANXA1 AREG CPA3 FTH1 HPGD HPGDS IL33R KIT NFKBIA RGS1 RGS2 SRGN TPSAB1 TPSB2 VIM

Column: 42003_2022_4093_MOESM3_ESM.csv--TabulaSapiens_mature_conventional_dendritic_cell
Caption: efforts, we performed DE analysis on the eight public scRNA-seq datasets presented in Table **1**  Supplementary Data 1
Genes (24): ATP11C BIRC3 CCL17 CCL22 CCR7 CLIC2 CYRIA DSG2 DUSP4 ETV3 FLT3 GRSF1 LAD1 LAMP3 LY75 MERTK MOB1B NRP2 OPN3 RAB9A RFTN1 RIPK2 SLC22A23 ZMIZ2

Column: 42003_2022_4093_MOESM3_ESM.csv--TabulaSapiens_mature_NK_T_cell
Caption: efforts, we performed DE analysis on the eight public scRNA-seq datasets presented in Table **1**  Supplementary Data 1
Genes (15): AREG CCL4 CCL5 CD7 CST7 CTSW CXCR4 DUSP2 GNLY GZMA GZMB HCST KLRD1 NKG7 PRF1

Column: 42003_2022_4093_MOESM3_ESM.csv--TabulaSapiens_medullary_thymic_epithelial_cell
Caption: efforts, we performed DE analysis on the eight public scRNA-seq datasets presented in Table **1**  Supplementary Data 1
Genes (14): ADH1B C3 HP IFITM3 ITLN1 KRT18 KRT19 KRT8 MSLN PRG4 RARRES1 SERPING1 SLPI TIMP1

Column: 42003_2022_4093_MOESM3_ESM.csv--TabulaSapiens_melanocyte
Caption: efforts, we performed DE analysis on the eight public scRNA-seq datasets presented in Table **1**  Supplementary Data 1
Genes (15): APOE CD59 DCT EDNRB GPNMB LMNA MITF MLANA MT2A PHLDA1 PMEL QPCT STMN1 TYRP1 VIM

Column: 42003_2022_4093_MOESM3_ESM.csv--TabulaSapiens_memory_B_cell
Caption: efforts, we performed DE analysis on the eight public scRNA-seq datasets presented in Table **1**  Supplementary Data 1
Genes (14): BANK1 BTG1 CD37 CD52 CD74 CD79A CXCR4 HLA-DPA1 HLA-DPB1 HLA-DRA KLF2 LTB MS4A1 TNFRSF13C

Column: 42003_2022_4093_MOESM3_ESM.csv--TabulaSapiens_mesenchymal_stem_cell
Caption: efforts, we performed DE analysis on the eight public scRNA-seq datasets presented in Table **1**  Supplementary Data 1
Genes (15): ADH1B APOD CFD COL4A1 COL6A3 DCN GPX3 GSN LAMA2 LAMC1 MFAP5 MGP SERPING1 SPARCL1 TIMP3

Column: 42003_2022_4093_MOESM3_ESM.csv--TabulaSapiens_mesothelial_cell
Caption: efforts, we performed DE analysis on the eight public scRNA-seq datasets presented in Table **1**  Supplementary Data 1
Genes (31): BNC1 C3 CCDC80 CD200 CFH CHRDL1 CLDN1 CLDN15 CRIM1 EFEMP1 FLRT2 GOLM1 GPX8 HP IFI27L1 ITLN1 KLK11 MSLN OGN PDPN PLA2G2A PRG4 PTGIS RARRES1 RARRES2 RHOU SERPING1 SULF1 TMEM176A TMEM176B TMEM98

Column: 42003_2022_4093_MOESM3_ESM.csv--TabulaSapiens_microglial_cell
Caption: efforts, we performed DE analysis on the eight public scRNA-seq datasets presented in Table **1**  Supplementary Data 1
Genes (15): C1QA C1QB C1QC CD14 CD163 CD74 GPX1 HLA-DPA1 HLA-DPB1 HLA-DRA HLA-DRB1 MS4A6A RGS1 SAT1 TYROBP

Column: 42003_2022_4093_MOESM3_ESM.csv--TabulaSapiens_monocyte
Caption: efforts, we performed DE analysis on the eight public scRNA-seq datasets presented in Table **1**  Supplementary Data 1
Genes (14): AIF1 COTL1 CTSS FCN1 LGALS1 LST1 LYZ MNDA S100A12 S100A4 S100A8 S100A9 TYROBP VCAN

Column: 42003_2022_4093_MOESM3_ESM.csv--TabulaSapiens_mucus_secreting_cell
Caption: efforts, we performed DE analysis on the eight public scRNA-seq datasets presented in Table **1**  Supplementary Data 1
Genes (13): ABCA13 AGR2 ANKRD36C BPIFA1 BPIFB1 CXCL1 ELF3 LCN2 MUC1 MUC4 MUC5B TMC5 WFDC2

Column: 42003_2022_4093_MOESM3_ESM.csv--TabulaSapiens_Muller_cell
Caption: efforts, we performed DE analysis on the eight public scRNA-seq datasets presented in Table **1**  Supplementary Data 1
Genes (13): APOE CKB CLU CRABP1 FABP7 GLUL GPX3 PDE6G PTGDS RCVRN RLBP1 SPP1 TF

Column: 42003_2022_4093_MOESM3_ESM.csv--TabulaSapiens_muscle_cell
Caption: efforts, we performed DE analysis on the eight public scRNA-seq datasets presented in Table **1**  Supplementary Data 1
Genes (15): ADAMTS4 C11orf96 CALD1 EDNRB IFITM3 IGFBP7 IL6 MCAM MT1A MT2A PDK4 SOD2 TAGLN TPM2 YBX3

Column: 42003_2022_4093_MOESM3_ESM.csv--TabulaSapiens_myeloid_cell
Caption: efforts, we performed DE analysis on the eight public scRNA-seq datasets presented in Table **1**  Supplementary Data 1
Genes (15): AIF1 CD163 CLPS CTRB2 CTSB CTSS CYBB FCER1G GPX1 LYZ MAFB PRSS1 PRSS2 REG1A TYROBP

Column: 42003_2022_4093_MOESM3_ESM.csv--TabulaSapiens_myeloid_dendritic_cell
Caption: efforts, we performed DE analysis on the eight public scRNA-seq datasets presented in Table **1**  Supplementary Data 1
Genes (30): BATF3 BEND5 C10orf105 CLEC9A CLNK CRTAM CYP2E1 DNASE1L3 ENOX1 FLT3 HLA-DOB HLA-DQA1 HLA-DQB2 HLA-DRB5 IDO1 LGALS2 MACROH2A2 MVB12B MYCL NCKAP5 PPM1J PPY RAB7B RUBCNL S100B SLAMF8 TASL XCR1 ZMYND15 ZNF623

Column: 42003_2022_4093_MOESM3_ESM.csv--TabulaSapiens_myoepithelial_cell
Caption: efforts, we performed DE analysis on the eight public scRNA-seq datasets presented in Table **1**  Supplementary Data 1
Genes (15): ACTA2 DST HTN1 HTN3 KRT17 MYH11 MYL9 MYLK PRB3 PRB4 SAA1 SMR3B STATH TAGLN TPM2

Column: 42003_2022_4093_MOESM3_ESM.csv--TabulaSapiens_myofibroblast_cell
Caption: efforts, we performed DE analysis on the eight public scRNA-seq datasets presented in Table **1**  Supplementary Data 1
Genes (15): A2M ADAMTS1 C11orf96 CALD1 CEBPD CFD DCN FBLN1 IGFBP5 IGFBP7 LGALS1 LUM MT2A TAGLN TPM2

Column: 42003_2022_4093_MOESM3_ESM.csv--TabulaSapiens_myometrial_cell
Caption: efforts, we performed DE analysis on the eight public scRNA-seq datasets presented in Table **1**  Supplementary Data 1
Genes (14): ACTA2 ACTG2 ADIRF C11orf96 CALD1 CNN1 DES DSTN MYH11 MYL9 SELENOM TAGLN TPM1 TPM2

Column: 42003_2022_4093_MOESM3_ESM.csv--TabulaSapiens_naive_B_cell
Caption: efforts, we performed DE analysis on the eight public scRNA-seq datasets presented in Table **1**  Supplementary Data 1
Genes (13): BTG1 CD37 CD52 CD74 CD79A CXCR4 HLA-DPA1 HLA-DPB1 HLA-DRA KLF2 MS4A1 TCL1A TXNIP

Column: 42003_2022_4093_MOESM3_ESM.csv--TabulaSapiens_naive_regulatory_T_cell
Caption: efforts, we performed DE analysis on the eight public scRNA-seq datasets presented in Table **1**  Supplementary Data 1
Genes (15): BTG1 CD3E CD69 CORO1A CXCR4 ETS1 FXYD5 IFITM1 IL32 IL7R JUNB KLF2 RAC2 SARAF ZFP36L2

Column: 42003_2022_4093_MOESM3_ESM.csv--TabulaSapiens_naive_thymus-derived_CD4-positive_alpha-beta_T_cell
Caption: efforts, we performed DE analysis on the eight public scRNA-seq datasets presented in Table **1**  Supplementary Data 1
Genes (14): BTG1 CD3D CD3E CD3G CD52 CD69 CXCR4 IL32 IL7R JUNB KLF2 SARAF TSC22D3 ZFP36L2

Column: 42003_2022_4093_MOESM3_ESM.csv--TabulaSapiens_naive_thymus-derived_CD8-positive_alpha-beta_T_cell
Caption: efforts, we performed DE analysis on the eight public scRNA-seq datasets presented in Table **1**  Supplementary Data 1
Genes (15): CCL4 CCL5 CD3D CST7 CXCR4 DUSP2 GNLY GZMA GZMB IL32 IL7R KLRD1 NKG7 PTPRC ZFP36L2

Column: 42003_2022_4093_MOESM3_ESM.csv--TabulaSapiens_neutrophil
Caption: efforts, we performed DE analysis on the eight public scRNA-seq datasets presented in Table **1**  Supplementary Data 1
Genes (15): ALOX5AP BASP1 CSF3R FCGR3B FPR1 GCA IFITM2 IL1R2 MNDA NAMPT S100A12 S100A8 S100A9 S100P SRGN

Column: 42003_2022_4093_MOESM3_ESM.csv--TabulaSapiens_non-classical_monocyte
Caption: efforts, we performed DE analysis on the eight public scRNA-seq datasets presented in Table **1**  Supplementary Data 1
Genes (15): AIF1 C1QA C1QB CD163 CD74 CTSB CTSS FCER1G FCGR3A FTL HLA-DRA LYZ MS4A7 SFTPC TYROBP

Column: 42003_2022_4093_MOESM3_ESM.csv--TabulaSapiens_pancreatic_A_cell
Caption: efforts, we performed DE analysis on the eight public scRNA-seq datasets presented in Table **1**  Supplementary Data 1
Genes (17): ARFGEF3 CHGB CPE CRYBA2 GC GCG GNAS NEUROD1 NPDC1 PAPPA2 PCSK2 SCG2 SCG3 SEZ6L2 SLC30A8 TM4SF4 TTR

Column: 42003_2022_4093_MOESM3_ESM.csv--TabulaSapiens_pancreatic_acinar_cell
Caption: efforts, we performed DE analysis on the eight public scRNA-seq datasets presented in Table **1**  Supplementary Data 1
Genes (31): ALB AMY2A AMY2B CEL CELA2A CELA2B CELA3A CELA3B CLPS CPA1 CPA2 CPB1 CTRB1 CTRB2 CTRC CTRL GATM GP2 KLK1 PDIA2 PLA2G1B PNLIP PNLIPRP1 PNLIPRP2 PRSS1 PRSS2 PRSS3 REG1A SERPINI2 SPINK1 SYCN

Column: 42003_2022_4093_MOESM3_ESM.csv--TabulaSapiens_pancreatic_D_cell
Caption: efforts, we performed DE analysis on the eight public scRNA-seq datasets presented in Table **1**  Supplementary Data 1
Genes (88): ABCC8 ADCYAP1 APLP1 ASB9 BEX1 BEX2 C1QL1 CACNA1A CADPS CALY CAMK2N1 CEL CEP15 CHGA CHGB CLPS CNIH2 CPA1 CPB1 CPE CRYBA2 CTRB1 CTRB2 CTRC DNAJC12 EEF1A2 ELAVL4 ENPP2 ERO1B FFAR1 FOXA2 FXYD2 G6PC2 GAD2 HADH IAPP INS INSM1 ISL1 KCNK16 LY6H MAFA MAPRE3 METRN MRLN NEUROD1 NPTX2 NUPR2 OLFM2 P2RY1 PAX6 PCLO PCP4 PCSK1 PCSK1N PCSK2 PFN2 PKIB PLA2G1B PNLIP PPP1R1A PRSS1 PRSS2 PTPRN RAB26 RAB3B RBP4 REG1A SCG2 SCG3 SCG5 SCGB2A1 SCGN SERPINI1 SEZ6L2 SHISAL2B SLC30A8 SST STMN2 SYCN TAGLN3 TFF3 TM4SF4 TMED6 TTR TUSC3 UCHL1 WNT4

Column: 42003_2022_4093_MOESM3_ESM.csv--TabulaSapiens_pancreatic_ductal_cell
Caption: efforts, we performed DE analysis on the eight public scRNA-seq datasets presented in Table **1**  Supplementary Data 1
Genes (25): AMBP ANXA4 ATP1A1 ATP1B1 CELA3A CFTR CITED4 CLDN10 CLPS CPA1 CPB1 CTRB1 CTRC DCDC2 EPCAM FXYD2 GP2 PLA2G1B PNLIP PRSS1 PRSS2 REG1A SCTR SLC4A4 SORBS2

Column: 42003_2022_4093_MOESM3_ESM.csv--TabulaSapiens_pancreatic_PP_cell
Caption: efforts, we performed DE analysis on the eight public scRNA-seq datasets presented in Table **1**  Supplementary Data 1
Genes (13): CHGB CPE FXYD2 GAD2 ISL1 MT-ATP8 NEUROD1 PCSK2 PPY SCG2 SCGN TM4SF4 TTR
